Paper: PMC12799467
Source: Rummagene, which extracts columns of genes from supplementary tables. Genes are given as human symbols even where the study used another organism, and not in the table's order.

Column: main.nxml-Table_1-Gene
Genes (27): MCOLN1, MCOLN2, MCOLN3, PKD2, PKD2L1, PKD2L2, TRPA1, TRPC1, TRPC3, TRPC4, TRPC5, TRPC6, TRPC7, TRPM1, TRPM2, TRPM3, TRPM4, TRPM5, TRPM6, TRPM7, TRPM8, TRPV1, TRPV2, TRPV3, TRPV4, TRPV5, TRPV6
